Paper: PMC9822106 (part 5 of 178)
Source: Rummagene, which extracts columns of genes from supplementary tables. Genes are given as human symbols even where the study used another organism, and not in the table's order.

Column: pcbi.1010761.s009.xlsx-Endo_GEMs-V351
Genes (24): MSL1, STK32C, SETD7, S100A11, SENP5, LRIG1, HENMT1, ZNF383, TIMP1, IRAK1, AZI2, ATP6V1A, INSL3, MPP1, ETS2, RFX7, EPS15L1, GBP5, NFAT5, MAP7D3, CX3CR1, STAB1, MYCT1, CXCL5

Column: pcbi.1010761.s009.xlsx-Endo_GEMs-V352
Genes (25): FAM117A, RELT, TBX1, PARD6A, CFL2, FKBP15, SLC16A3, SNRK, ASXL1, SMIM14, RSKR, S100A4, DAPK2, IGFBP3, PCOLCE2, MINDY2, RCBTB2, ARIH2, ZNF440, ESAM, CRIP2, TLE3, FOLR2, IKBKE, BASP1

Column: pcbi.1010761.s009.xlsx-Endo_GEMs-V353
Genes (26): EML3, SLC45A3, PDGFB, COLEC12, PPP1R14A, TTLL4, DNHD1, CTSO, ZNF589, TP53I11, GSDMB, SMIM5, H4C5, ID3, CHSY1, ATF3, SPATA6, COL5A1, F8, STC2, COL1A2, CFH, TRIM46, SETX, APP, PIP4P2

Column: pcbi.1010761.s009.xlsx-Endo_GEMs-V354
Genes (26): S100A16, DUSP1, GPRC5A, ACTC1, SETDB1, MYCT1, AGTPBP1, TRIM25, ETS2, SCN3B, TGFBR3, PPM1M, CTC1, CPNE2, PHLDB3, NPIPB5, IFI6, KLF2, NR4A1, CACUL1, CD24, CTSZ, BLVRB, SPAG9, PRKCD, MT1G

Column: pcbi.1010761.s009.xlsx-Endo_GEMs-V355
Genes (27): PHAF1, ACAA2, ABHD17A, UCHL1, HAUS2, ISG15, ICE2, PATL1, ERGIC1, MRPL38, LMBR1L, ALDH1A3, RAD9A, NINL, ANKRD22, PYROXD2, ZNF304, STAMBPL1, PTPN12, TAB2, PPP1R14A, DGKD, KIFC2, TTC21B, LYRM1, ECD, MGST1

Column: pcbi.1010761.s009.xlsx-Endo_GEMs-V356
Genes (23): IFI6, RECK, KDM3B, TCTA, ZKSCAN1, GRAP2, SPN, TAS2R14, COL1A2, CAMKK2, MIDEAS, IFITM1, ABAT, ASAH1, BAZ2B, C2orf76, TNXB, SEPSECS, STX16, SLC25A37, PLAU, AGK, KPNA2

Column: pcbi.1010761.s009.xlsx-Endo_GEMs-V357
Genes (27): MXI1, STX12, CEMIP2, BMAL1, AGL, PILRB, LAMB2, ZBTB35, PIK3AP1, HMG20A, VCAM1, GPALPP1, DHFR2, RARRES2, EGLN1, TNFSF10, HP, ITGA1, FTH1, FLCN, RNF135, ABLIM1, ATP8A1, PLCG1, COL6A2, AOAH, SLC7A6OS

Column: pcbi.1010761.s009.xlsx-Endo_GEMs-V358
Genes (24): MIDN, AGO1, ZNF432, KDM6B, H2BC11, PTPN12, ZDHHC20, RPL23A, MAST3, SLC18B1, MNMIP1, LMO2, TUBB4B, GAN, RAB8B, B3GAT2, STARD9, ITGAE, STAM2, FAM167B, LRRC58, ATF2, TESPA1, TRERF1

Column: pcbi.1010761.s009.xlsx-Endo_GEMs-V359
Genes (24): MMEL1, ABI3, MTMR6, TM4SF1, ABHD17A, BLM, CEBPD, TSPAN32, PEX26, TRIM14, SPATA33, TUBB2A, FAM162B, OCLN, ADAMTS5, ZBTB20, NFATC1, RARRES1, TLE1, TUBB6, TET3, ARL4A, PAQR3, DSE

Column: pcbi.1010761.s009.xlsx-Endo_GEMs-V360
Genes (28): UBR5, FAM76B, VPS13C, TNKS, ST3GAL1, FAAP100, SIGLEC1, GSTM3, GASK1B, GLUL, PELI3, CDK12, LIMA1, PRDM8, ZNF552, UQCC5, SERPINF1, KLF2, LEPR, PITPNM2, NBPF9, POLG, KPNA2, LMTK1, YPEL1, KLC1, STARD9, COL9A3

Column: pcbi.1010761.s009.xlsx-Endo_GEMs-V361
Genes (27): ERP27, MACC1, SPINK6, SLC40A1, UGDH, NUDT16, LMBR1L, BLTP3A, CPSF2, MLLT3, CEP120, ELAPOR1, DLG1, LAMB1, ZNF2, APP, ZNF526, SLC39A10, MYL2, CMTR2, LRRC7, S100A8, NR4A1, SNTB2, ANO6, GOLGA8A, CD302

Column: pcbi.1010761.s009.xlsx-Endo_GEMs-V362
Genes (25): RBM26, FKBP4, MYLK, SETD1B, INPPL1, SNX22, SELENON, LPCAT2, RNF125, CYYR1, PRPF39, BTBD7, CPD, APOBEC3C, SARDH, TNFRSF8, HSPA1L, ZMIZ1, REL, NBPF9, SLC9A9, MMAA, MYL11, HSD11B1, STAT5A

Column: pcbi.1010761.s009.xlsx-Endo_GEMs-V363
Genes (25): ARRDC3, RAP1GAP2, FTL, POU2F1, CYP4V2, EML3, H1-0, RAMP2, EPB42, TMED5, TNFRSF13C, CALCOCO1, MFAP2, TNK2, LYAR, MRPL53, PPP2R5E, TNFRSF12A, TMEM143, PHACTR4, SCAPER, FHL3, ACTC1, NIBAN2, USP22

Column: pcbi.1010761.s009.xlsx-Endo_GEMs-V364
Genes (28): FHOD1, NBR1, IGFBP6, FNDC3A, PRR7, FGF7, CSKMT, HSPA1A, EGR1, CXorf38, KDM4B, PADI2, IGFLR1, GALT, ZCWPW1, SPIDR, CDK10, DNAJC5, CCDC184, ZNF799, TRERF1, NGDN, CES4A, SDR42E2, NEK5, AHNAK2, RASGEF1B, SUGP2

Column: pcbi.1010761.s009.xlsx-Endo_GEMs-V365
Genes (25): MMP9, CTSL, TYW1B, NHERF2, NOTCH1, STRADA, ZSWIM8, OPRL1, SCN1B, MEST, LIPA, VPS8, FSCN1, TIE1, INSIG1, MMP7, KANSL3, CGRRF1, AFTPH, COLGALT2, NINL, TFCP2, CD34, KLHDC10, PRKRIP1

Column: pcbi.1010761.s009.xlsx-Endo_GEMs-V366
Genes (24): CLDN5, GPNMB, SOX4, TBC1D15, EEIG2, AP2B1, YY1AP1, TYMP, CCDC18, ATP1B1, DPY19L3, MT1F, SFT2D2, HELLS, DYNC1LI2, RIT1, TCN2, LGALS3BP, NNMT, TRIM21, PCDH12, FRYL, TCTA, PER1

Column: pcbi.1010761.s009.xlsx-Endo_GEMs-V367
Genes (26): ZNF148, MFGE8, TAOK1, LPAR2, HSPA2, NECTIN4, ZNF333, GNS, RND1, SHTN1, FOS, GDF11, APOBEC3A, ITGA1, CHD3, PRKAG2, RAMP2, SLCO3A1, MINDY1, TMEM131L, RNF138, BTG2, ZSWIM1, S100A12, SESTD1, WFDC2

Column: pcbi.1010761.s009.xlsx-Endo_GEMs-V368
Genes (28): VPS26B, RPS3, ME2, TBC1D19, GSDMB, TRAF5, NOL4L, BNIP3, CCL19, PPM1N, MUC4, FBXO21, GTF3C1, AURKB, SERPINH1, BRD3, TIAM1, C3, GRHL1, LDLR, CDAN1, SLC30A1, CYP3A5, ESR2, ADAMTS1, ZNF628, SRD5A3, LAMC1

Column: pcbi.1010761.s009.xlsx-Endo_GEMs-V369
Genes (25): TMEM176A, FBXO44, HNRNPLL, TSHZ2, STEAP4, QPCT, HOPX, SLA2, PLEKHO2, LDB2, ACP5, ZSWIM9, PCED1A, TMEM204, NLRP1, LBH, BKGD, ANKS3, GALNT10, TBCD, GPR65, MFGE8, ECHDC2, ZNF792, ATXN7

Column: pcbi.1010761.s009.xlsx-Endo_GEMs-V370
Genes (23): HGS, SYP, SPARC, TYMP, PPP1R14B, HUWE1, ANGPTL2, DNMT3A, UFL1, AP5Z1, SWT1, STC1, CFAP20, ADIRF, MINDY1, SEPSECS, RAB39B, USP33, SYNPO2, ZNF257, EGR1, LIMA1, IL32

Column: pcbi.1010761.s009.xlsx-Endo_GEMs-V371
Genes (22): TFPI, OSTM1, BCL9L, ITPRID2, BTG2, ZNF684, SIRPA, TGFBR1, UGGT1, ARHGEF2, BBIP1, ABI3BP, LRG1, ATF2, LAIR1, LGALS8, DNAJC10, SH2B2, BTG1, LTN1, THAP6, TAOK2

Column: pcbi.1010761.s009.xlsx-Endo_GEMs-V372
Genes (24): PI4KA, CFAP20, RABL2B, ZBTB38, SCIMP, OSBPL10, MFAP2, FRMD4B, KDM6B, CD59, SYNPO, NFE2L3, ZBTB43, OTUD7A, ZNF398, KIF1B, MS4A6A, PBX4, APMAP, SLITRK4, LGALS8, PF4, IL3RA, ZNF383

Column: pcbi.1010761.s009.xlsx-Endo_GEMs-V373
Genes (24): MATN3, INO80D, PAK1, CD160, MAML2, TUG1, MTMR11, IRF9, ABLIM1, CCR7, SH2D3C, MRC1, PRKAG2, SELENOM, BROX, ZNF48, RAB24, ENPP2, NCOA4, LAYN, PPP6R2, CD180, NUP153, MLLT6

Column: pcbi.1010761.s009.xlsx-Endo_GEMs-V374
Genes (27): POGK, FOLR3, GPRC5A, EAF1, NGDN, NOTCH4, HSPA1A, C1R, CABLES2, THAP6, TASL, HSPA2, CLCA2, MSLN, EGR1, PFKFB4, TCAP, LRRN3, TTC21B, GRK5, ZNF277, NDST2, CCNT1, GLCCI1, ORC2, GON4L, BGN

Column: pcbi.1010761.s009.xlsx-Endo_GEMs-V375
Genes (26): NOCT, GARRE1, IRF9, ELMO2, STXBP4, FST, H3C10, PRPF3, TTN, AKR1C3, SH2D2A, GNS, PIGA, PIEZO1, CATSPER1, TNRC6A, STMN3, NOD2, ZBTB18, CLCN7, ADAM17, RAB1B, CAPN3, ITPRIP, ACACB, BBS9

Column: pcbi.1010761.s009.xlsx-Endo_GEMs-V376
Genes (25): TRIM66, BNIP3L, DLC1, CCPG1, CCND1, TYROBP, BRD10, RANBP10, CAVIN1, PCNX2, AHCYL2, KLRD1, NFKBID, NFATC1, SLFN13, ZNF155, GOLGA4, MGST2, CCDC191, PBRM1, FLT1, KRT18, HGF, MBTPS1, MFAP2

Column: pcbi.1010761.s009.xlsx-Endo_GEMs-V377
Genes (27): SIN3B, MYCT1, NFKBIB, ID4, ULK3, RBM47, ELMO1, DOCK5, PIK3CD, CD38, MGRN1, MYC, RFWD3, IKZF4, CPAMD8, BHLHE40, NRIP1, CCL21, DOP1A, WDR26, SUPT3H, KRT6A, NFIB, MSL1, CLEC4G, LEPR, C12orf75

Column: pcbi.1010761.s009.xlsx-Endo_GEMs-V378
Genes (26): CKAP2, UBE2W, ITGA5, ETFDH, GPX3, CLMB, ZNF563, GSTA1, MYL9, P2RY8, JAG1, CEP126, UBE2Q1, LGALS8, PGAP3, KLC1, OAF, C2orf42, RGS4, NR3C1, FEZ1, PLEKHO2, PLPP1, BLVRB, AP1G2, GIGYF1

Column: pcbi.1010761.s009.xlsx-Endo_GEMs-V379
Genes (27): CNN3, ORC2, HES4, GAPDH, CLDN15, WHAMM, VSIG4, RNF216, CSTA, LAMB1, MORN3, ZSWIM8, CHD7, PLPP3, PIK3CG, NOL4L, TYW1B, TUBB2A, TNNT3, RBM14, PEAR1, PLXNB2, PCMTD2, SERPINB9, SMAD9, MIGA1, C2CD2L

Column: pcbi.1010761.s009.xlsx-Endo_GEMs-V380
Genes (24): CYB561D2, STRN4, CSTB, WDR76, MMS22L, DAB2, LAMB1, PLPP1, SH2B1, TIPE2, COL9A3, CEP135, PCED1A, GTF2H2C, NLRP12, MLXIP, APOD, BATF3, CNOT8, KDM4C, GON4L, BAG3, C19orf47, OGT

Column: pcbi.1010761.s009.xlsx-Endo_GEMs-V381
Genes (23): METTL18, SOX18, C1orf21, GOLGA8B, RBM15, RPRD1B, PMS1, SGSM3, SPARC, KIDINS220, PDPN, KIAA0232, ZC3H4, CNPPD1, CEMIP, SLC11A1, SKIC2, CLDND2, SLC35E2B, SLC2A6, YPEL4, ACAT1, SH2D3C

Column: pcbi.1010761.s009.xlsx-Endo_GEMs-V382
Genes (27): MFSD11, MAN2A1, SF3B3, RRAD, PCLAF, NSUN6, TAMALIN, CKS2, CEP78, TIPARP, VWF, ASAH1, FSCN1, DIAPH2, GRAP2, CA13, KIDINS220, SEMA7A, MRI1, RALGAPA2, GPR34, SOX17, SOS2, FKBP11, B3GALT4, ZNF280C, SEMA4F

Column: pcbi.1010761.s009.xlsx-Endo_GEMs-V383
Genes (26): CFB, UBXN2B, MGP, DHRS1, RLN2, EIF5AL1, DENND1C, SOD2, ARHGAP27, ACKR4, TECPR1, BTG1, PSCA, ADAP1, RORA, NFATC2IP, TMCO6, ACOT7, SLC35E1, ZNF264, CLEC7A, TMEM40, CCND1, MYC, TTF1, AKAP8L

Column: pcbi.1010761.s009.xlsx-Endo_GEMs-V384
Genes (25): CAMKK2, MBD3, RECQL, IDO1, CD1E, FOXK1, CPLX1, CPPED1, MANBA, ID3, GOLGA4, SEC24D, MBOAT7, GARRE1, SLAIN1, CSAD, P2RY11, ACTA2, MARCO, MIA3, ITGA2, CLN8, TRERF1, PIK3C3, RIMKLB

Column: pcbi.1010761.s009.xlsx-Endo_GEMs-V385
Genes (26): SESTD1, LAMA3, PIK3AP1, POU2F2, CCN5, USP53, SEC24B, PPFIBP1, RPAP1, ID1, DDIT4, PBRM1, WDR59, KCTD13, NECTIN2, CLCA2, P2RY11, SERINC2, UPP1, TNFAIP6, PCED1B, ZNF385D, CYTL1, TIMP2, INO80D, ZDHHC20

Column: pcbi.1010761.s009.xlsx-Endo_GEMs-V386
Genes (26): KBTBD7, EXOC6, ITGAX, GNLY, CNEP1R1, PKN2, CCNL2, CCL19, GLT1D1, SYNGR1, WHAMM, KLHL17, RAB11FIP2, CDK12, SLC30A7, CERK, GOLPH3, WDFY1, OPA1, IGFBP6, BLM, PTPRB, ZNF761, FST, CENPV, CCNG2

Column: pcbi.1010761.s009.xlsx-Endo_GEMs-V387
Genes (24): PSCA, GPATCH2L, CLEC14A, PBX3, AGAP6, RMND5A, MAP4K4, JDP2, SBNO1, TCL1A, S100A13, SPTBN1, LMBR1L, DNAJB4, INPP4A, CD300E, HES1, BTG2, PPTC7, CDH13, SLC24A4, MAGIX, DCP1B, LASP1NB

Column: pcbi.1010761.s009.xlsx-Endo_GEMs-V388
Genes (24): FSAF1, TREM1, LGALS3, CYSLTR1, IFI44L, BATF3, NR2F1, COL6A2, SPOPL, SERPINI1, PHTF1, MUC4, NRF1, F2R, ATXN2, NRP2, ATP1B1, SEZ6, HSPH1, PCDH1, SBF2, GPHRB, INPPL1, THAP1

Column: pcbi.1010761.s009.xlsx-Endo_GEMs-V389
Genes (26): CXCL17, EXOC1, HOXD8, SSBP2, UGCG, PUM1, HERC4, SLC30A7, CAV2, GAPVD1, NECTIN4, MT1F, PARP16, FCGR3A, NOP9, CD96, CNTNAP3B, SPRR2B, UTY, IKBKE, UBASH3A, TNFSF13B, SYMPK, VRK3, AP2B1, GNS

Column: pcbi.1010761.s009.xlsx-Endo_GEMs-V390
Genes (23): HTRA1, COL15A1, NBPF15, LYN, CCDC71L, SLC30A7, BDP1, MMP19, KIF13A, CPQ, HUWE1, TSPAN2, NEU3, TLR4, PLCL2, LRRC8B, TRIB3, CCND1, GPR155, ADPRM, SIGLEC14, SERPINE1, JUN

Column: pcbi.1010761.s009.xlsx-Endo_GEMs-V391
Genes (26): BOD1L1, SCAMP1, UNC119, DCTN4, GRB10, DOT1L, WFDC2, EPHA2, DTX3, EIF2AK3, FGFR1, FUT4, PABPC3, THAP1, ADAMTS4, ESR2, RAB24, TENT2, CDH5, CCP110, ARHGEF26, MSL2, CLU, WDFY1, NR4A2, SEC16A

Column: pcbi.1010761.s009.xlsx-Endo_GEMs-V392
Genes (25): MMP14, GBA2, ZNF431, DSC2, H2AC6, BNIP3L, SFXN3, S100PBP, ATAD2B, CNOT11, H3C10, ZNF830, GRAMD4, KICS2, TUG1, ETV6, COL18A1, OTUD3, ID1, CNKSR3, GTF2B, FABP4, CCDC80, FILIP1, UBE2Q1

Column: pcbi.1010761.s009.xlsx-Endo_GEMs-V393
Genes (26): BASP1, KDM2A, TNFAIP3, BPIFB1, HEG1, MKNK2, PTPRN2, PYROXD1, GPR18, APOBEC3G, RNF4, RHOJ, PTX3, GIGYF1, GSDMB, ZNF7, SMAD5, SPIN2B, RETN, GRK5, CCL4L2, ZNF148, CMTR2, APOL1, NCF1, ACYP2

Column: pcbi.1010761.s009.xlsx-Endo_GEMs-V394
Genes (26): ACLY, RAB20, CKB, ZNF773, RAD1, CENPL, RBM27, RARRES1, PLK2, ZNF813, EMCN, TRIM73, ATG9B, IRS2, SDC1, ABHD3, TRIM13, ITPK1, PPM1F, DTNBP1, MYSM1, MT2A, C2orf76, NCOR2, SMNDC1, CD1C

Column: pcbi.1010761.s009.xlsx-Endo_GEMs-V395
Genes (26): ZNF780A, ANXA1, ZSCAN25, ASB1, ZNF417, ANKS3, R3HDM1, IFI44, HEPHL1, PROX1, SGSM1, MDM2, EGLN1, KPNA6, CD248, SYTL3, FBLN2, COL8A1, ANGPTL2, PRRT3, PABIR3, SKI, ZNF641, JAG1, TNFSF12, FLT4

Column: pcbi.1010761.s009.xlsx-Endo_GEMs-V396
Genes (26): MIA2, CCR10, TBC1D20, ERGIC1, PYROXD2, PNPLA2, PRAM1, RAB29, RPS6KC1, SNX20, USP22, ST8SIA1, ZNF773, ZNF502, IFRD1, SFRP4, SLC71A2, PRKAA1, UTS2, CEACAM5, CUL3, CORO1C, KANK3, THBS4, TNK2, FBRSL1

Column: pcbi.1010761.s009.xlsx-Endo_GEMs-V397
Genes (27): TRMT10C, WDR26, SEL1L, ZBTB22, ZNF677, CNFN, GALNT2, KLF11, SFT2D2, IGFLR1, AHNAK2, CWF19L2, GDF11, TBXAS1, NR2F2, CCDC18, RAB4B, UBA1, ALDH1A1, CREB1, RPS6KA3, CAVIN3, CLDN5, ZNF793, YBX3, ARNT, SETD4

Column: pcbi.1010761.s009.xlsx-Endo_GEMs-V398
Genes (24): TIMP3, SLF2, MATN2, STAT4, ZBTB35, CD8B, ZNF587B, CTBP1, IL21R, NUFIP2, CC2D1A, TSHZ1, KRT75, FES, KDM5C, CFL2, SFRP1, PTCH2, TCF20, CEMIP2, PGBD4, SPON2, PNPLA2, STAB1

Column: pcbi.1010761.s009.xlsx-Endo_GEMs-V399
Genes (26): PMAIP1, CWC25, SERPINB9, UBE2W, THAP12, SYNGR1, ELP2, BST1, MFGE8, H2AC8, KRT78, KRT14, SETX, COL11A1, ADGRG1, ABCG1, CGAS, DUS2, CLDN14, GAK, C5AR1, TXN, PHLDA2, STXBP6, SARM1, COX7A1

Column: pcbi.1010761.s009.xlsx-Endo_GEMs-V400
Genes (25): ACVRL1, TNPO3, CSNK2A2, ARL17A, SLC4A8, SULT1A1, PPP2R5A, MAPRE2, FBXO33, KDR, NUSAP1, HSP90AA1, ZNF333, CCDC146, RTN1, KMT2C, SH3BP2, PBRM1, CLDND2, SGTB, ACKR3, GSN, ASAP1, ZNF776, PIK3CG

Column: pcbi.1010761.s009.xlsx-Endo_GEMs-V401
Genes (24): USP51, LRIG2, TSPAN13, ZNF585A, STRN3, ZCCHC10, ZNF529, KCTD12, CLCN6, SPARCL1, ZNF816, TBC1D9, CHD8, PPP2R5E, PKIB, USP36, KLF5, FST, LIPA, UBASH3B, AEBP2, CTSG, KIAA0040, PECAM1

Column: pcbi.1010761.s009.xlsx-Endo_GEMs-V402
Genes (26): PRR12, NBPF3, BACH2, SLAMF1, ABCA1, RAB3D, ERGIC1, ZBTB35, STX12, FOXO1, ZNF101, SPMIP4, GCNT1, SPON1, STARD4, CEP135, TIE1, GOLGA8A, PARP6, KLC1, SUMO4, PRKCH, CAMK2G, GMEB1, BEX3, AHNAK2

Column: pcbi.1010761.s009.xlsx-Endo_GEMs-V403
Genes (26): JAK3, ARID3B, FBXL5, H1-2, PRR12, ZNF420, MR1, SGSM1, SOX17, CD248, FAM110D, TK1, ACTA1, PLEKHF2, DHX37, SERPINB8, JUNB, FOXP4, PRKAR2A, SMURF2, RRAGB, PM20D2, ZNF362, ZNF430, AXL, PRCP

Column: pcbi.1010761.s009.xlsx-Endo_GEMs-V404
Genes (26): AHCYL2, NAGA, SIN3B, ANKH, CRACR2A, HOXD9, KCNK6, ZNF675, TP53INP2, STX12, EXOC1, N4BP1, PRKCA, RNF130, C1orf162, SFR1, CASP2, FABP4, MLH3, FST, TNK2, ADAMTS6, XPA, APOBEC3D, CLIP4, KMT5B

Column: pcbi.1010761.s009.xlsx-Endo_GEMs-V405
Genes (23): POMT1, PKN2, EGR3, ACOT7, LPCAT2, RASGEF1B, NPDC1, CNNM2, RNF168, EGR2, ZSCAN25, HUS1B, PM20D2, POLR3A, GPA33, CCDC50, CRTC3, PARD6A, STX12, USP47, ABCG1, RHOQ, GCLM

Column: pcbi.1010761.s009.xlsx-Endo_GEMs-V406
Genes (23): AP1S2, NPIPB15, IST1, ZNF548, DDX60, VPS53, PTPN12, BEX4, CPT1A, IRS2, CUX1, SLC35E2B, PXDN, SNED1, SH2B2, LMO7, NUAK1, RNF103, GAK, LRRC37A2, PIKFYVE, MYBL1, PPP1R3B

Column: pcbi.1010761.s009.xlsx-Endo_GEMs-V407
Genes (23): UBA1, AMT, ZNF527, PRKD3, SIGLEC10, TDP1, RAB9A, JUP, C2, RBM26, RGS16, CTSZ, THSD1, UNC13D, CD9, UBE2Q1, IDO1, HOXB2, ZNF611, ALDH5A1, NBPF3, ST6GALNAC6, SLC20A1

Column: pcbi.1010761.s009.xlsx-Endo_GEMs-V408
Genes (24): TTC32, ARMH3, WBP1, SH3BGRL2, PRH1, GPATCH2L, DOCK9, HERC1, ING1, CCDC142, TCF4, APMAP, PABIR3, BEX4, PELI3, BRD9, PRPF18, OBI1, SPG11, THEM4, DCP1A, NIPBL, S100A11, CA5B

Column: pcbi.1010761.s009.xlsx-Endo_GEMs-V409
Genes (24): ZNF831, SLC45A3, CSGALNACT1, DPEP2, TAGLN, FSTL1, MAVS, RTN1, ATF1, CREM, HEY1, MCF2L2, ZNF276, PHC3, CSTF2T, FAM221A, SEMA3B, NREP, AKTIP, MAP3K8, PAQR3, HIPK1, CABIN1, CKB

Column: pcbi.1010761.s009.xlsx-Endo_GEMs-V410
Genes (27): TGM2, CAPRIN2, OTUD5, ZNF324, THY1, SP3, BHLHE40, SORBS2, CENPL, MDFIC, SLC35E2B, COA6, ZFYVE16, INPP5F, NEU3, IL24, SYNM, ANGPTL2, PAK1, SRGN, CREM, ZNF516, WDR48, DDX60, MMP1, MIDEAS, MESP1

Column: pcbi.1010761.s009.xlsx-Endo_GEMs-V411
Genes (26): IGSF8, NFKBIA, RAD9A, POGZ, PHLDA1, THBD, TBC1D4, SAA2, NRIP1, CXCL3, ASAP1, MEF2A, PHKG1, SPRTN, TAFA2, CD200, IFI27, RNASE6, ATP7A, ANKRD13A, ABCD4, CCDC144A, SPOP, JAG2, TLR4, RRAGD

Column: pcbi.1010761.s009.xlsx-Endo_GEMs-V412
Genes (23): RCSD1, PTPRE, CLDND2, ARL11, ASAP1, STRN3, SLC15A4, RIT1, FBLN2, PIEZO1, PLCG1, SBNO1, SEMA3A, HBB, OSGEPL1, SUPT6H, ARSD, CENPB, THAP1, LAMA4, ABI3, TFF3, GGA2

Column: pcbi.1010761.s009.xlsx-Endo_GEMs-V413
Genes (26): ACACB, ABCA1, CCNT2, APPL1, ZGLP1, DPF3, ANKAR, WASHC4, CYB5R1, SMKR1, BEX3, ZSWIM1, KIF2A, UBAP1L, DUSP6, SLC25A37, MX2, STAT4, BRSK1, CWC25, GRAP, TNXB, SPIDR, TIFA, LRRC75A, H1-2

Column: pcbi.1010761.s009.xlsx-Endo_GEMs-V414
Genes (28): PRR5L, KANSL3, THSD1, SFN, WDR44, MLLT6, A2M, DYRK1A, CDK10, MINDY1, EFHC1, NEU1, TMCO6, IL36RN, GPX2, SERF1A, RPS6KA5, LBH, LAMB3, HMGB2, NADSYN1, LGALS8, PDLIM1, ZSCAN25, ABCD4, EEIG1, WAPL, B3GAT2

Column: pcbi.1010761.s009.xlsx-Endo_GEMs-V415
Genes (27): S100A14, KLHL25, MSMB, EIF5A2, MAST4, S1PR2, EGLN1, SOX17, MLLT11, ATF5, POFUT4, PIAS2, RENBP, TBC1D15, FMO5, IVNS1ABP, LGALS1, BMP2K, SLC7A5, RAD9A, PRCP, DYNLT2, ZNF638, IQCB1, F8A1, TRAPPC9, RAB21

Column: pcbi.1010761.s009.xlsx-Endo_GEMs-V416
Genes (25): GBP5, MAN1C1, ITGB6, PLXND1, LSR, ACCS, INPP4A, PPM1N, FAM76A, HYPK, RALGDS, HDAC10, PLAU, NHERF2, ATP11A, TMF1, TRIB3, ANKH, RAPGEF2, IPCEF1, ZNHIT6, BCL3, GRAP2, CCDC18, SUN1

Column: pcbi.1010761.s009.xlsx-Endo_GEMs-V417
Genes (25): ADAMTS1, MYL9, FAM162B, ITPRIP, PRPF18, FRMD4A, CCNG2, CCDC142, CDAN1, ZMAT1, ZNF550, KLF12, KLF8, ZNF273, ANKH, PRXL2A, CCNY, ZDHHC17, RFESD, MYCT1, ABCG1, TOR1AIP1, ANGPT2, UBXN7, MLXIP

Column: pcbi.1010761.s009.xlsx-Endo_GEMs-V418
Genes (24): FASLG, EXOSC6, RPL3, CREBBP, PDE7B, ANAPC1, MARCKS, CCAR2, DNAJB4, LTB, AGMAT, SELENOM, JAG1, TRPV2, BEX2, MADD, HIRA, RERE, SP4, CAMK1D, SMIM14, PRF1, HSPB1, CDKN1A

Column: pcbi.1010761.s009.xlsx-Endo_GEMs-V419
Genes (26): ZNF571, TLE4, LY6G5C, FGFBP3, CCDC71L, IER2, TIPE1, ANKRD55, PDP2, ARHGEF15, PSAP, LIMA1, ZKSCAN1, KSR1, PRDX1, BCL11A, LAMB2, QRICH1, ID3, PFKFB4, CXCL12, HARBI1, LIPA, CLEC11A, MDFIC, CCL11

Column: pcbi.1010761.s009.xlsx-Endo_GEMs-V420
Genes (23): ALDH1A3, KIF3A, EMP1, PHF12, PGPEP1, TCEAL9, SOS2, IST1, STIM2, ZNF419, UNK, LDB2, IL7R, RRP12, LRRC15, VNN2, SCRN2, MCM3, RAB1B, CBFA2T2, MMP11, CCDC82, ZNF319

Column: pcbi.1010761.s009.xlsx-Endo_GEMs-V421
Genes (28): ITGA4, BLTP3B, CFH, S100A13, TNFAIP6, MAP3K7CL, KAT2B, PRKCB, LPAR6, KLHL2, MMP14, NSUN6, SEC31B, MX1, ELL2, EEIG1, MED15, PTCRA, CTSZ, ATAD2, DYNC2I1, NCOA4, CCNL2, IL1RN, RPRD2, NCOA3, NRP2, DOCK9

Column: pcbi.1010761.s009.xlsx-Endo_GEMs-V422
Genes (28): BCL9L, SH2D1A, DPEP2, APOBEC3G, SUGCT, SETD5, DEFB4A, NUPR1, GNAQ, RNF157, STN1, DGAT2, CCP110, PAFAH2, RBKS, KCNQ1, AOPEP, RHOB, CRIM1, GBP1, SUGP2, SCIMP, RHOV, CCDC32, PTBP2, SLC25A37, GDPD5, SIRPA

Column: pcbi.1010761.s009.xlsx-Endo_GEMs-V423
Genes (25): CYP27A1, TNNT3, LENG8, MT1F, FAP, TYMP, COCH, PNPT1, GLUL, SCPEP1, CCNY, TMEM260, RECQL, PBRM1, IFRD1, C19orf38, THBS2, CAVIN1, SPATA20, TBK1, ELF4, LYRM1, KDM6B, FABP3, NRF1

Column: pcbi.1010761.s009.xlsx-Endo_GEMs-V424
Genes (24): SNRK, ARHGAP29, AP1M1, GBA2, TRIB1, DAPK1, PSME4, B4GALT1, KMT5C, MEF2A, TSPAN32, OAS1, ETFDH, NKG7, MIDN, NR3C1, ZNF638, TNC, ELK3, TSC1, MILR1, CEP295, CTBS, TRIM8

Column: pcbi.1010761.s009.xlsx-Endo_GEMs-V425
Genes (26): SIN3B, LMNA, CEMIP, ARHGAP26, COL3A1, EGR1, ITPRIPL1, HEATR3, TRMT10B, MTUS1, PSME4, SULT1B1, PSCA, PPP1R3E, AGMAT, RPS29, GALNT1, MTHFR, SMAD4, SGMS1, CPNE2, GADD45A, KLHL3, TIGD1, MAN2C1, GLCCI1

Column: pcbi.1010761.s009.xlsx-Endo_GEMs-V426
Genes (23): TSPYL2, ZFP90, LCN2, KIF13B, CDH5, EXOC1, CNNM3, GDPD1, MYBL1, MAML1, RC3H2, ZNF467, SERTAD3, PDLIM4, CMTR1, BNC2, UVRAG, ASAH1, COL8A1, TBCD, NQO1, APOL3, ZEB1

Column: pcbi.1010761.s009.xlsx-Endo_GEMs-V427
Genes (26): ADAP1, WWC3, BLTP3B, STC1, ZAP70, SPNS2, RARA, SLC25A37, MPV17L, STK38L, MMP7, ANGPT2, PLEKHO2, SERPINA1, KAT6B, GTF3C1, ISG20L2, ING3, BRSK1, HMOX1, SEL1L, TRIM39, OSBPL10, RAB3D, PDLIM3, MYL2

Column: pcbi.1010761.s009.xlsx-Endo_GEMs-V428
Genes (25): SGF29, VSIG1, S100A6, COL5A2, SYP, AGO1, STAT2, ZBTB38, RNF6, DSP, ZMAT3, REV3L, SEC31B, TMEM170A, GCNT4, RALGDS, DBF4B, POC5, SPOP, ALG11, SULT1A1, MEMO1, ZNF124, CCL11, FURIN

Column: pcbi.1010761.s009.xlsx-Endo_GEMs-V429
Genes (23): RALGAPB, LYVE1, HMOX1, NGDN, ASAP1, SH2D1B, RNF138, SULT1C4, GADD45A, ARHGEF2, COA6, PDK1, AGAP9, ZNF440, CSGALNACT2, SYT15, HOOK3, GIMAP6, ZNF44, UHRF2, DUSP18, RAP2C, ZNF148

Column: pcbi.1010761.s009.xlsx-Endo_GEMs-V430
Genes (25): NUP160, CD93, RHOV, MORN3, RPGR, SLC6A16, MMP14, TRAFD1, MYB, GPCPD1, GJB2, KPNA6, IREB2, SWSAP1, NRAS, CYB5R1, AKT3, CCL4L2, NDRG2, PRSS23, OLFML2A, SELENON, CAMK4, SYP, TP53I11

Column: pcbi.1010761.s009.xlsx-Endo_GEMs-V431
Genes (26): CCN2, CADM1, PILRA, POLR2M, RLF, PASK, HOXD9, PRR7, MMGT1, RAB21, EP300, GSAP, XPO1, PSMA6, MYH11, LMOD3, CAPN3, CLN3, ZNF211, NPEPPS, ZG16B, TIMP3, KLF7, PDZK1IP1, JUP, LTA4H

Column: pcbi.1010761.s009.xlsx-Endo_GEMs-V432
Genes (22): MAP3K8, UBR4, GCNT1, KLC1, XPO7, SRGAP2B, SYT15, MMRN1, BPGM, INO80B, TAPBPL, AKR1C3, ENO2, CPLX1, CUL4A, SEMA4A, IGFBP4, LUM, TMEM158, ARHGEF9, PNPLA6, CATSPERG

Column: pcbi.1010761.s009.xlsx-Endo_GEMs-V433
Genes (24): PRKD3, NELL2, LPAR2, GATD3, SPN, TPP2, GSTA1, CALCRL, CSGALNACT1, BROX, LPCAT4, ZNF211, ID2, LMTK2, DOCK10, CEP120, DENND5A, COL6A2, PLAUR, WWTR1, SMARCC2, ZNF385D, FAM111A, CCR10

Column: pcbi.1010761.s009.xlsx-Endo_GEMs-V434
Genes (23): PIAS3, C20orf204, WARS1, NBPF15, ACSL6, PXN, RBL1, LGALS8, HMGB2, ZYG11B, GPATCH2L, PDGFRA, CUTC, VEZF1, NCCRP1, DCAF8, CTHRC1, ULK1, SUSD6, CWF19L2, DCP2, EPAS1, STATH

Column: pcbi.1010761.s009.xlsx-Endo_GEMs-V435
Genes (27): TOR1AIP1, LTBP4, MTMR4, TGFBI, SPTLC2, NMT2, AHR, SLC17A5, SELE, NECTIN4, PLCG2, C16orf54, FBXO21, KIF1B, MGLL, ZNF461, LAMB2, SENP1, IER2, SRGAP2, KRT18, DAPL1, PAN3, KLHL17, LAIR1, NEMP2, PHLPP2

Column: pcbi.1010761.s009.xlsx-Endo_GEMs-V436
Genes (20): KLRC4, PSPC1, ENHO, MKI67, SBNO2, ZNF786, SMCHD1, EPB41L3, ZNF296, EGLN1, PCDH12, ADCY4, S100A9, CDKN2C, IVNS1ABP, GNG7, METTL15, SLK, AQP1, MAP4K2

Column: pcbi.1010761.s009.xlsx-Endo_GEMs-V437
Genes (25): ABLIM1, HNMT, MEF2A, MID1IP1, H4C16, CEP120, CALCOCO1, BRICD5, CREBZF, CEACAM1, TRIM58, YBEY, ARL4C, SMAD4, MS4A6A, LIX1L, SIN3B, SYCE1L, PAK1, MYLK, ITGB8, KLRG1, IL32, UBE2G2, COL6A2

Column: pcbi.1010761.s009.xlsx-Endo_GEMs-V438
Genes (25): USP49, CBFA2T2, SLC6A16, DPP4, ZNF776, ETV7, CNFN, SPIN4, CAPG, IL18R1, ZSWIM9, RABEP2, SH3TC1, TCTN3, ZNF281, GAK, SESN1, NRAS, ARHGAP1, JUNB, NCOA4, CCND2, LGMN, SMARCC2, ZNF236

Column: pcbi.1010761.s009.xlsx-Endo_GEMs-V439
Genes (23): NFE2, CEACAM1, SEC23A, VPS13A, FBLN7, KLHL18, CADM1, EEF1G, EDEM3, CRACR2A, ASF1A, HIPK3, ZNF26, ATP8B2, MEF2C, R3HDM2, ZNF736, RAB4B, RPS3, STX16, HPS4, SMIM14, CTSC

Column: pcbi.1010761.s009.xlsx-Endo_GEMs-V440
Genes (25): NUP210, DUSP5, NAGA, SAMD9, PAFAH2, CCDC57, RHOJ, CA9, ORC2, GATAD1, TMEM143, ACLY, CPNE2, HERC6, SERINC2, SPINT1, CDK5RAP1, ADNP, CYB5D2, APOM, SERF1A, FAR2, RINL, MROH8, ITPRID2

Column: pcbi.1010761.s009.xlsx-Endo_GEMs-V441
Genes (25): SERPINB8, CITED2, SPRY1, GRAMD4, MARCKS, NLK, SUZ12, NLRP2, SEMA6A, PRR14L, IGSF22, WASHC1, TRAK2, FXYD1, P4HA2, GPR35, KRT6C, GABARAPL1, APMAP, PPM1A, KIDINS220, YOD1, NR2F1, GPAT3, RUNX1T1

Column: pcbi.1010761.s009.xlsx-Endo_GEMs-V442
Genes (27): C16orf54, MCTP1, GNPAT, MUC4, ZNF517, MNMIP1, PLEKHM1, ITGA10, TMEM45A, GIMAP7, MKLN1, ROBO4, FST, PRR5, MRPL38, PCDH17, LEAP2, PELI1, STARD9, TMEM176A, ALDOC, PGAP6, ZNF527, MEF2A, GCC1, ANKRA2, SERINC2

Column: pcbi.1010761.s009.xlsx-Endo_GEMs-V443
Genes (26): KIAA1958, IRF2BPL, CAMTA2, ZNF587B, UNKL, SNAPC4, ZIK1, GNB5, FBXO33, IGFBP5, APOBR, FLOT2, RPL23A, RIPK2, CCDC170, VPS52, USP11, RAB24, HGSNAT, PLOD2, GNG11, PUM1, DEFB1, SLC16A4, ATXN2, PIEZO1

Column: pcbi.1010761.s009.xlsx-Endo_GEMs-V444
Genes (24): DIS3, BRSK1, DRC8, SMC1A, MYL1, PGM2L1, RAB5B, GZMH, MAFK, USP10, PRRC2A, ATP2A3, YPEL2, ACTR3B, IL32, RANBP2, SULT1A1, DMAC2L, H2AC8, DUSP6, SIRAL2, VEZF1, MIA3, ZBED5

Column: pcbi.1010761.s009.xlsx-Endo_GEMs-V445
Genes (23): FNDC1, PHF3, DHX30, SHROOM4, TSPAN13, OTUD1, CFD, ITPRIP, ABL2, HSDL1, KIFC2, SFRP2, SDC4, RHOJ, INO80D, TTC32, HIPK2, NTNG2, RNF168, ACTN1, PPP2R5E, SYNE1, CALHM2

Column: pcbi.1010761.s009.xlsx-Endo_GEMs-V446
Genes (24): CD74, SPON1, TMEM156, CDK5RAP1, CBX7, CYBRD1, CCDC30, ITGA9, CSNK1G3, XPO1, FBXO41, ZBTB34, ZNF624, PLEKHN1, ZNF484, EIF5AL1, CAMKK2, ZNF224, NUP153, NSMAF, CRYZL1, ESAM, NRL, HES4

Column: pcbi.1010761.s009.xlsx-Endo_GEMs-V447
Genes (24): TMEM167B, TRAPPC10, STAMBPL1, ZSCAN12, MCOLN1, ABLIM1, NOP9, CPQ, PTPRE, RBM33, FCER1A, MPRIP, FCGR2B, IL13RA2, SLK, SLC5A3, ABCA7, ZNF83, SLCO2B1, SNX22, FAM199X, SSBP3, SFRP1, C1orf56

Column: pcbi.1010761.s009.xlsx-Endo_GEMs-V448
Genes (27): SERAC1, STAT5A, OCLN, LY86, CCDC50, SULT1C4, PAK1, NUP98, KDR, PLEKHA1, RANBP2, ENO2, PDLIM1, BLM, PSCA, CDK17, NUP153, INPP5K, SPHK1, OXSR1, PHLDA1, ENGASE, UBQLN2, CCDC180, UACA, UBA1, MNMIP1

Column: pcbi.1010761.s009.xlsx-Endo_GEMs-V449
Genes (22): SYNM, MITF, PAQR6, KLK8, MAP3K5, PLK2, CRABP2, BCAS4, NFKBID, KHDC4, DTNBP1, C19orf33, DHX57, DEFB1, CYRIA, RIT1, PCOLCE, NADK, LTA4H, TNFSF14, ST3GAL5, MED13L

Column: pcbi.1010761.s009.xlsx-Endo_GEMs-V450
Genes (23): FBXO21, ACAT1, KLF12, FBXO48, ZC3H12A, SUN1, BCL2L1, NEK7, SYNPO2, PRKAG2, COQ10A, TTLL4, FKRP, SCRN2, PRF1, NFKBIA, S100A16, BCAM, G0S2, ARHGAP29, OXR1, KIAA2013, CHML

Column: pcbi.1010761.s009.xlsx-Endo_GEMs-V451
Genes (26): TRIM4, DYNC2I1, LRRC69, EEIG1, ATP13A2, DAPK1, ZNF773, PELI1, KLF9, RALGPS2, MMP14, SLFN13, CCDC88B, MT1H, RIPOR2, SYNE1, HPS4, VWA1, LRRC75A, CTHRC1, SMARCC2, GCNT4, DMXL1, CFAP20, ZBTB2, MMP17

Column: pcbi.1010761.s009.xlsx-Endo_GEMs-V452
Genes (23): CABLES2, CDH11, IL2RB, ZZEF1, CDK6, KRTDAP, PPP1R14B, TRMT10B, TIGD1, BTBD7, ETNK1, SIRAL2, DEPDC5, SBF1, GAPVD1, SEMA4A, LEPR, ZBTB38, KLHL21, SPRR2D, SOX17, ADNP, KLHDC1

Column: pcbi.1010761.s009.xlsx-Endo_GEMs-V453
Genes (23): PKN2, SYNJ1, NMB, SLK, HOXB2, STARD4, ARMCX3, ATP6V1E2, SETD1B, NEMP2, CWC22, USP6, MAFB, SENP7, EGFL7, CD27, CYB5D2, MCM7, N4BP3, ACKR3, ZFAND2A, TBC1D4, ZNF83

Column: pcbi.1010761.s009.xlsx-Endo_GEMs-V454
Genes (26): H2AC20, TSPAN2, OSTM1, PLOD2, BEX5, SLN, SH2B3, TGFA, WDR76, PAK1, TOPORS, TBC1D15, MAFF, ALOX5, CDH5, USP10, LMTK3, SIN3A, ZNF287, USP9X, NBPF19, NLRP1, KANSL1, CTSB, THBS1, ZNF121

Column: pcbi.1010761.s009.xlsx-Endo_GEMs-V455
Genes (23): ST3GAL2, NUAK1, NINL, FSCN1, PLAC9, PPP6R3, ZNF181, ACTC1, DUSP16, PUM1, MIDN, ZNF671, ZEB1, S100A6, KIF1B, MAGT1, SWT1, ORAI2, ZKSCAN2, PGF, PELI2, PMP22, SKIC3

Column: pcbi.1010761.s009.xlsx-Endo_GEMs-V456
Genes (23): BMF, SMAGP, NIBAN1, DUSP18, INSIG1, TBC1D10B, CFAP410, PTGER4, MEMO1, ZNF776, BCO2, KLF4, DYNC1LI2, CRY1, CABP4, ROBO4, CLDN5, WDFY4, CCDC126, SGIP1, RNGTT, ICA1, ANGPT2

Column: pcbi.1010761.s009.xlsx-Endo_GEMs-V457
Genes (23): CEP128, SMAD5, GTF3C1, KLHL15, GOLGA4, PDPK1, MAGEH1, ETNK1, SPNS3, MGA, MAP4K4, ARNT, MAP3K11, DHX30, RABGAP1, FABP5, ATOSB, ZNF799, LMO7, SYNJ2BP, POU2F2, DNMT3A, CD24

Column: pcbi.1010761.s009.xlsx-Endo_GEMs-V458
Genes (23): FAM199X, OBI1, CORO1C, CDK17, LAMC2, NTS, GNB4, ARRDC3, MAL2, CLDN10, PHACTR1, PPP6R3, CA5B, CENPW, TTPAL, RNF41, LILRB4, CP, TMEM140, ANKRD28, CDC14A, YY1AP1, GARRE1

Column: pcbi.1010761.s009.xlsx-Endo_GEMs-V459
Genes (28): CD86, TNS2, SLA, ATP2B1, PUM2, RRM2B, PCID2, PPTC7, ZNF830, CCNT2, ANPEP, SIRPA, GOLPH3, NOTCH3, RIGI, SLC4A7, DNAJC10, TRAT1, ZMAT3, NTHL1, HYPK, SLC45A3, SNAP47, COX7A1, RTP4, IGF1, FDXACB1, ENPP2

Column: pcbi.1010761.s009.xlsx-Endo_GEMs-V460
Genes (25): RBM33, NKD2, GPR82, IST1, TBC1D15, UBQLN2, DLC1, GDF10, PTGS2, PTPRN2, IRF7, SUPT6H, LCN2, SERPINE1, FBXO3, ARHGAP1, BEX4, ATG7, ZNF280D, PLEKHH2, ZNF12, VPS33B, CEP135, ZNF429, BTN3A3

Column: pcbi.1010761.s009.xlsx-Endo_GEMs-V461
Genes (29): SERPINE2, VWF, USP36, FBXL3, IFI30, NBPF10, DICER1, PRKCD, ZNF419, RABL2B, PATL1, HIGD1B, U2AF1, ATP1B1, TRIM11, KLHL15, PTGER4, CNR2, SGSM1, PLPP1, ATXN7L2, ACAT1, HBA2, ZNF816, RBM15, TCAP, TGFBRAP1, ZNF518A, ECM2

Column: pcbi.1010761.s009.xlsx-Endo_GEMs-V462
Genes (23): ZNRF1, LYST, DLG1, CAPN12, LAT2, SPINT1, ANKRD37, MMS22L, KCNA3, CDKN2C, ACER3, PIK3R1, NRAS, AK9, GSTA1, MARCKSL1, CCND2, FBXL17, ELAPOR1, SLC2A11, NUMA1, CASC3, IGFBP5

Column: pcbi.1010761.s009.xlsx-Endo_GEMs-V463
Genes (25): CAPN15, SPTY2D1, HERC6, NEMP2, APOL1, ADAMTS5, PLPP5, DLL4, POLR2A, SUN1, TMEM181, TRAPPC10, MICAL2, SLC25A30, HHAT, TUBA1C, ITGB8, HCAR3, C12orf60, CMC1, DOT1L, KCNMA1, ASTE1, CLDN10, PRKCB

Column: pcbi.1010761.s009.xlsx-Endo_GEMs-V464
Genes (29): HERC5, GRAMD1B, GPR82, PPP6R3, TRPS1, BRD9, RTN1, ZNF148, PRKCH, ATP1B3, PLEKHH2, ARL4C, BEX3, ZNF740, GATA2, ZNRF1, LY75, DENND1A, MICAL2, KIN, CABLES2, SHPRH, NPW, PTGS1, PXN, ARID3B, LMO7, NHSL2, ID4

Column: pcbi.1010761.s009.xlsx-Endo_GEMs-V465
Genes (24): ZCCHC10, RAD17, MIDN, CNNM2, PMS1, ANXA1, WFDC2, EXOC1, FIG4, SMARCA2, DYRK2, VWA5A, ARHGEF26, TMEM33, ZNF605, PARD6B, SLC4A8, IFRD1, DLC1, AEBP1, SIN3A, CDKN2D, ATXN7L1, FRYL

Column: pcbi.1010761.s009.xlsx-Endo_GEMs-V466
Genes (21): PGLYRP2, GIGYF1, LAMB2, PUS7L, PLXNB2, TLR6, BEST1, HCAR2, ZNG1B, PHACTR1, BRWD3, ATXN2, NAPEPLD, CITED2, CRYZL1, CST7, DYNC1LI2, TNFAIP2, ZFR, STAB1, ZNF678

Column: pcbi.1010761.s009.xlsx-Endo_GEMs-V467
Genes (26): NEIL1, TSHZ2, IL32, SMURF2, HYCC1, CSRP2, STAU2, PLEKHF2, ANKRD28, FCER1A, RELL2, TRIB1, PLB1, LST1, GAB3, CCL17, JAML, RCOR3, UNK, DGKA, VAMP1, NSMAF, CKAP4, RYBP, PPIF, EVI5L

Column: pcbi.1010761.s009.xlsx-Endo_GEMs-V468
Genes (23): CCR6, PPM1D, ZNF432, VIM, ETFBKMT, PTGES, BTBD7, KIAA0825, ARHGAP24, ASAH1, MAN2A1, PURA, TSHZ2, CCL19, MAST4, WWTR1, ID4, NLRC3, ZSWIM8, GPRASP1, SYCE1L, FTL, MAU2

Column: pcbi.1010761.s009.xlsx-Endo_GEMs-V469
Genes (25): YJU2B, PLA2G2A, TTBK2, DPY19L3, ZNF800, PBXIP1, HIVEP2, YBX3, ZNF829, KRT7, CDK12, MSC, NID1, CERT1, RAD51D, DNAAF9, TUBGCP6, SOCS2, SUSD6, H2AC8, ZNF121, DNAAF2, MAP1LC3B2, TNFRSF8, IDNK

Column: pcbi.1010761.s009.xlsx-Endo_GEMs-V470
Genes (26): SLC7A11, CBX7, ATP13A2, OASL, IQCB1, KCTD7, POU5F2, AHR, TPM1, CCN1, CRIP2, ZNF256, TLE4, NPDC1, PIK3CG, NPAT, LRRC8D, ZNF573, RUBCNL, TAF8, CKB, GGT5, MRPS31, RALGDS, ANO6, TTYH3
